Paper: PMC8925124
Source: Rummagene, which extracts columns of genes from supplementary tables. Genes are given as human symbols even where the study used another organism, and not in the table's order.

Column: cbm-33-cbm210221.nxml--Biomarker; cbm-33-cbm210221.nxml--Abbreviation
Caption: inhibitor, catalyze the reversible hydration of carbon dioxide, lipoprotein metabolism and cell binding/signaling (Table **5**)  Annotated urine-based bladder cancer associated diagnosticIL8ANGVEGFAMMP9MMP10SERPINA1SERPINE1CA9APOESDC1
Genes (10): VEGFA APOE SERPINE1 CA9 SDC1 MMP9 ANG MMP10 CXCL8 SERPINA1
